Gene lists read by software from the paper's tables and supplementary files (Rummagene). Names were converted to human gene symbols, whatever the organism studied; row order is not kept.

Genes (6): BBS9 C2 C5 C7 C9 SUPT20H
Column: e-67-0o107.nxml--DA

Paper: PMC3050426
